Paper: PMC12032996
Source: Rummagene, which extracts columns of genes from supplementary tables. Genes are given as human symbols even where the study used another organism, and not in the table's order.

Column: MSC-23-e70108-s001.pdf-13-S14
Genes (7): RPS19, RPS15, RPS17, RPS21, RPS18, RPS16, RPS20
